Paper: PMC12085369
Gene lists read by software from the paper's tables and supplementary files (Rummagene). Names were converted to human gene symbols, whatever the organism studied; row order is not kept.

Column: 10238_2025_1690_MOESM1_ESM.txt--SERPINE1
Genes (12): BIRC5 EIF2S3 FOS HMGB1 HNRNPH1 NFKBIA NPM1 PCNA TUBA1B TUBB UBC VIM

Column: 10238_2025_1690_MOESM1_ESM.txt--MT2A
Genes (12): ACTB DDIT4 FN1 HMGB2 JUNB PKM RPL35 RPS6 SOX4 STMN1 TOP2A TUBA1B

Column: 10238_2025_1690_MOESM1_ESM.txt--CTSB
Genes (11): H2AZ1 H3-3B HMGB2 LGALS3 MELK NINJ1 PCNA PGK1 RPS3 RPSA S100A10

Column: 10238_2025_1690_MOESM1_ESM.txt--HLA-A
Genes (11): ACTB CDK1 CTSB NDRG1 NFIB NPM1 RPS18 RPSA SLC1A2 STMN1 TYMS

Column: 10238_2025_1690_MOESM1_ESM.txt--RPS5
Genes (13): ANXA2 ATP6V0D2 B2M CTSB GAPDH H2AZ1 HMGB1 HMGB2 MT2A SOX11 STMN1 TYMS VIM

Column: 10238_2025_1690_MOESM1_ESM.txt--NPM1
Genes (12): AHNAK CCL5 CENPF DHFR LDHA MLLT3 PCNA PPIA S100A6 SPTLC3 TIMP1 UBE2T

Column: 10238_2025_1690_MOESM1_ESM.txt--CD74
Genes (12): ANXA2 HMGN2 IZUMO1 JUN KLF6 MKI67 MT2A OPHN1 PLAUR SMC4 TPM4 UBE2T

Column: 10238_2025_1690_MOESM1_ESM.txt--TYMP
Genes (13): ACTB CCNB1 CD74 CEBPB ENO2 H2AC6 PTTG1 S100A10 S100A6 SET TMPO TTC34 UBE2T

Column: 10238_2025_1690_MOESM1_ESM.txt--VIM
Genes (13): CLIC1 H1-10 HMGN2 PPP1R15A PSMA2 RAN SLC25A5 TCF12 TNC TPX2 TUBA1B UBA52 VEGFA

Column: 10238_2025_1690_MOESM1_ESM.txt--APLP2
Genes (12): DUSP1 EGR1 GPM6A HLA-B HNRNPA1 PEBP1 PKM RPS8 SNRPD1 STMN1 TPI1 TUBA1B

Column: 10238_2025_1690_MOESM1_ESM.txt--FN1
Genes (10): ABCC9 CFL1 CKS2 CTSB H2AZ1 ITGA3 LGALS1 RPL21 SDC4 SLC25A5

Column: 10238_2025_1690_MOESM1_ESM.txt--SAT1
Genes (12): BNIP3 CBX5 CXCL8 DLGAP5 FEN1 HMGB1 RPS5 SNRPB SNRPD1 SPARC TNFRSF12A TOP2A

Column: 10238_2025_1690_MOESM1_ESM.txt--SH3BGRL3
Genes (11): CCNB1 IL32 PKM PTPRS RAN RPL6 SLC25A5 TMSB10 TUBA1B TUBB UBE2C

Column: 10238_2025_1690_MOESM1_ESM.txt--IGFBP7
Genes (12): ACTB CDC6 ENO1 FTL HMGB1 MT2A NUSAP1 PTPRZ1 RPS16 RRM2 TXN YBX1

Column: 10238_2025_1690_MOESM1_ESM.txt--TPM4
Genes (12): CD59 CKS1B COL1A2 H2AZ1 LGALS1 MCM4 NAMPT ODF2L PAICS SLC2A1 SNRPD1 TUBB

Column: 10238_2025_1690_MOESM1_ESM.txt--FLNA
Genes (12): CD99 ENO1 HILPDA HMGB1 HMGN2 MCM7 MYL6 PRC1 RPLP2 RPS24 SERPINE1 ZBTB8A

Column: 10238_2025_1690_MOESM1_ESM.txt--S100A6
Genes (12): ADM ANLN PLAUR RPL29 SNRPD2 SNRPE TIMP1 TK1 TNFAIP3 TPX2 TRA2A TUBB

Column: 10238_2025_1690_MOESM1_ESM.txt--SLC25A5
Genes (12): AHNAK ANXA2 ASPM CENPF CHD7 CKS1B RAN TMSB10 TPX2 TUBB UQCRQ ZFP36

Column: 10238_2025_1690_MOESM1_ESM.txt--HSP90AA1
Genes (12): ANXA1 CCNB1 CD59 CKS2 MCM3 MT1X PPIA RPSA SAT1 SGK1 SMC4 ZC3H12D

Column: 10238_2025_1690_MOESM1_ESM.txt--EIF3I
Genes (12): CENPF CST3 DHFR FOSB IER3 KIF2C NPM1 RPS3 SNRPG TLCD2 TOP2A VIM

Column: 10238_2025_1690_MOESM1_ESM.txt--RPLP0
Genes (11): ANXA5 IER2 LAMP2 NUSAP1 POU5F1 RPS4X RRM2 SH3BGRL3 TGFBI TMPO TMSB10

Column: 10238_2025_1690_MOESM1_ESM.txt--RPL3
Genes (12): ACTB CFLAR CKS1B CLU NR4A2 PAICS PLAUR PTTG1 RRM1 SHISA9 SQSTM1 ZWINT

Column: 10238_2025_1690_MOESM1_ESM.txt--RPS16
Genes (12): ATF3 ATP2C1 CALU GINS2 IER2 LAMC2 MYL6 NUSAP1 RBM6 RRM2 TUBA1C UBE2C

Column: 10238_2025_1690_MOESM1_ESM.txt--RPS19
Genes (12): CD74 CENPW CKS1B CTSB FOS FTL LOXL2 MAD2L1 NPM1 QPCTL SNRPG TPI1

Column: 10238_2025_1690_MOESM1_ESM.txt--RPS10
Genes (12): AQP6 AURKA EZR FANCD2 HLA-A NEDD4 PRC1 PTTG1 SAT1 SH3BGRL3 TRIO ZFP36L1

Column: 10238_2025_1690_MOESM1_ESM.txt--RPS11
Genes (12): ANLN CCL5 CST3 HMGB2 ITGB1 L2HGDH LGALS3 MCM7 TMEM212 TMPO TNC YBX1

Column: 10238_2025_1690_MOESM1_ESM.txt--ILF2
Genes (12): ANKRD10 ASPM CCNA2 CFAP54 DNAJB1 FEN1 GAPDH GUCY1B1 MAD2L1 PAFAH1B3 RPS5 S100A11

Column: 10238_2025_1690_MOESM1_ESM.txt--RPS3
Genes (12): ANXA5 CCNB2 CDC42 CDK1 CSE1L LYZ PAM RPLP0 RPS5 RRM1 TGFBI TPX2

Column: 10238_2025_1690_MOESM1_ESM.txt--RPSA
Genes (12): ACTB ANGPTL4 DLGAP5 GPI KPNA2 MAD2L1 MEFV MYL6 NME1 SDC4 SUB1 TPM4

Column: 10238_2025_1690_MOESM1_ESM.txt--RPS7
Genes (12): APLP2 BIRC5 CAVIN1 GGCT HNRNPL JUNB PHLDA1 PLK1 PSMA7 RAN RPS19 SNRPD2

Column: 10238_2025_1690_MOESM1_ESM.txt--RPS4X
Genes (12): COX6A1 CRX DTYMK EIF1 FANCI HSPE1 LGALS1 LSM5 PLEC RPL35 SH3BGRL3 SMC2

Column: 10238_2025_1690_MOESM1_ESM.txt--RPL10A
Genes (12): CENPF DDX5 ITGB1 JUN KIF11 KPNA2 MCM3 MKI67 MYH9 NEDD4 RPS15 SNRPF

Column: 10238_2025_1690_MOESM1_ESM.txt--RACK1
Genes (12): CCNB2 CKS2 CORO1C HAT1 HSPE1 IQGAP3 MAP4K1 MYL12A NUF2 RHOC RPL7A S100A10

Column: 10238_2025_1690_MOESM1_ESM.txt--RPS18
Genes (12): ARHGAP11A ARHGDIB CALM2 DUT ERO1A FBXO24 ILF2 ORC4 RPL22 RPS3 TAGLN2 TK1

Column: 10238_2025_1690_MOESM1_ESM.txt--RPL36A
Genes (12): ATP5PF CHEK1 FANCI HMGN2 KIAA1217 MAPK10 PRDX1 RPL7 S100A11 SNRPF STMN1 UBE2C

Column: 10238_2025_1690_MOESM1_ESM.txt--EEF1G
Genes (12): ANXA5 CCT5 CENPU EGR1 FOSB H4C3 HMGB1 HSPD1 RERG RPS27A SNRPC UBE2T

Column: 10238_2025_1690_MOESM1_ESM.txt--ITGA3
Genes (12): B2M BAZ2B CCNB2 CENPW FTL HMGB2 MELK NCAPG RAP1B RPS10 RPS8 TUBB

Column: 10238_2025_1690_MOESM1_ESM.txt--TMSB10
Genes (12): CST3 DAP3 ECT2 JUND MAD2L1 MELK NR1I3 NUCKS1 SAT1 SHCBP1 TPM4 TYMP

Column: 10238_2025_1690_MOESM1_ESM.txt--DSG2
Genes (12): ANGPTL4 BNIP3L CDC6 CYCS JUND KIF23 PDE6A PLAC8 RRM2 TIMM17A TK1 VIM

Column: 10238_2025_1690_MOESM1_ESM.txt--LTBP1
Genes (12): ANXA2 BRCA1 CAV1 EMP3 FEN1 KLRD1 MAP2K3 MCM4 NUF2 PLEC RPL37 RPS15A

Column: 10238_2025_1690_MOESM1_ESM.txt--PKM
Genes (12): ABCC9 ANP32E GSN KLF6 LOX MCM10 METTL21A PSAP SAE1 SH2D6 SMC2 UBE2N

Column: 10238_2025_1690_MOESM1_ESM.txt--NRP1
Genes (11): ANP32E ARRDC3 CXCL2 ITGB1 OR1I1 PTMA RACGAP1 RPS11 TMSB4X XRCC5 ZC3H11D

Column: 10238_2025_1690_MOESM1_ESM.txt--CST3
Genes (12): ASTN2 CENPW HPCAL1 ICAM1 LIMK1 MELK RPL21 RPL32 RPS5 RRM1 SSTR2 ZYX

Column: 10238_2025_1690_MOESM1_ESM.txt--TIMP1
Genes (12): ASTN2 BIRC5 EGR1 FBXO27 NR4A1 OR5AS1 PRKCB PTMA RPL37 RPL5 SLC25A5 TK1

Column: 10238_2025_1690_MOESM1_ESM.txt--NDRG1
Genes (12): BUB1 C19orf33 CLU FBLIM1 JUND KIAA1328 MX2 NCAPD2 PRC1 RANBP1 RPL32 RPL7A

Column: 10238_2025_1690_MOESM1_ESM.txt--TGFBI
Genes (12): ADAMTSL3 CFAP54 DHFR GTSE1 LIMS1 MCM5 P4HA1 RPS3 RPSA SHCBP1 THBS1 TUBA1A

Column: 10238_2025_1690_MOESM1_ESM.txt--NT5C3A
Genes (12): ANLN BTG2 CCT5 CYSLTR1 H2AZ2 JUN LAIR1 MT2A RPL14 RPL15 RPLP0 TYMS

Column: 10238_2025_1690_MOESM1_ESM.txt--AHNAK
Genes (11): ASPM BIRC5 CA5A CXCL1 DBI DEPDC1 EGLN3 H2AC6 RPA3 RPL14 SRGAP2C

Column: 10238_2025_1690_MOESM1_ESM.txt--CD68
Genes (12): BHLHE40 CDC45 FOS GTSE1 HLA-F HTN3 KIF22 MBOAT1 OR5AS1 RAD51AP1 RPL29 RPS4X

Column: 10238_2025_1690_MOESM1_ESM.txt--LGALS3
Genes (11): CBX5 COX8A GMNN HLA-A MAB21L3 MAFF ORC6 RPS18 SPAG5 UBC ZNF471

Column: 10238_2025_1690_MOESM1_ESM.txt--LOXL2
Genes (11): ARLN CLSPN DAND5 GPRC5A GPSM3 KIF22 MCM4 PSMA4 RPL37A SMC4 TNFAIP2

Column: 10238_2025_1690_MOESM1_ESM.txt--SPOCD1
Genes (11): ASF1B CD44 CDKN3 FTH1 GMNN HMGN2 HNRNPA2B1 NCMAP PKM RPL31 ZFP36L1

Column: 10238_2025_1690_MOESM1_ESM.txt--ITGB1
Genes (11): APLP2 DEK H2AZ2 PFKFB3 RPL18A RPL3 RPL39 RPS5 S100A10 TIPE1 ZWINT

Column: 10238_2025_1690_MOESM1_ESM.txt--S100A11
Genes (11): ARGFX B4GALT1 CD59 HSPA8 KIF20A MELK MIF RPL18A RPS18 SNRPB TMSB4X

Column: 10238_2025_1690_MOESM1_ESM.txt--COL1A2
Genes (11): AURKA CDC20 CFLAR COMT DNAJC9 FOXM1 HSPD1 RPS13 SLC25A5 TMEM212 TUBG1

Column: 10238_2025_1690_MOESM1_ESM.txt--C19orf33
Genes (11): AURKA CCT6A EEF1B2 GGCT GMNN KIF14 LGALS1 PLAUR PSME2 TMEM106C ZNF793

Column: 10238_2025_1690_MOESM1_ESM.txt--ANGPTL4
Genes (11): CBX5 CCT3 CD74 HSPE1 PEBP1 RPL18A SNRPF SRGAP2B TIMP3 TTK ZWINT

Column: 10238_2025_1690_MOESM1_ESM.txt--PLEC
Genes (11): CACYBP DTL HJURP HMGB1 MEF2A MYL12A PTGES3 RANBP1 SDHB SMC4 TCF4

Column: 10238_2025_1690_MOESM1_ESM.txt--ANXA2
Genes (11): CCT6A CD99 CDKN3 DAPP1 GAPDH KIF11 MDM4 NUCLEOLIN PGK1 RPS10 STMN1

Column: 10238_2025_1690_MOESM1_ESM.txt--S100A10
Genes (11): ATP6V1F CAV1 CCT5 H2AZ2 HNRNPA2B1 L1TD1 LDHB PLAUR TMPO TUBA1C WSB1

Column: 10238_2025_1690_MOESM1_ESM.txt--MBP
Genes (11): INMT PBK RFC4 RPA3 RPL21 SERPINE1 SMC4 TNC TXN YPEL5 ZWINT

Column: 10238_2025_1690_MOESM1_ESM.txt--TMSB4X
Genes (11): ARL6IP1 DEK MARCKS MT2A PCLAF QSOX1 RAD51AP1 RPL5 RPS11 SET SLC2A3

Column: 10238_2025_1690_MOESM1_ESM.txt--CRIP1
Genes (9): ECT2 RPS10 RPS8 SAT1 SKA2 SLC2A1 SNRPB SPAG4 TMPO

Column: 10238_2025_1690_MOESM1_ESM.txt--HLA-B
Genes (10): CDK1 CSE1L EMP1 HAT1 JUND PLOD1 PRDX3 RAN SEPTIN7 TUBB

Column: 10238_2025_1690_MOESM1_ESM.txt--RPL18
Genes (10): APLP2 CBX3 EEF2 EMP3 GINS2 H4C3 HNRNPA1 SNRPB UBE2N WBP2

Column: 10238_2025_1690_MOESM1_ESM.txt--NUCKS1
Genes (10): ANXA1 ATP6V1G1 CDCA8 GADD45B HNRNPA2B1 IGFBP3 NCAPD2 NPM1 NUF2 RSL1D1

Column: 10238_2025_1690_MOESM1_ESM.txt--FTL
Genes (10): APOL1 BRCA2 COX8A G3BP2 PRSS23 RPS2 SKA2 SNRPB SNRPG TACC3

Column: 10238_2025_1690_MOESM1_ESM.txt--FBL
Genes (10): ANLN CDCP1 ETNK1 FANCD2 FANCI HIF1A HMGB3 LDHA PPA1 RPS8

Column: 10238_2025_1690_MOESM1_ESM.txt--LSM5
Genes (9): ATAD2 GLIPR1 KIF2C NFKBIA RBMX RFC2 RPS17 TRIP13 YWHAZ

Column: 10238_2025_1690_MOESM1_ESM.txt--RPS13
Genes (10): ANP32E CCNA2 FTH1 KIF4A MAP3K7CL MCM2 RFC4 RPL14 RPL7 SLCO4A1

Column: 10238_2025_1690_MOESM1_ESM.txt--LDHB
Genes (10): ADAM9 ATP5F1A FBXO32 MKI67 MRPL42 RIOK3 RNASEH2A RPL10 SNRPD1 WDR76

Column: 10238_2025_1690_MOESM1_ESM.txt--RPS15
Genes (10): ATF3 CCT8 CLSPN FOXM1 GPI MKI67 RPS3 SKA2 TM4SF1 VDAC1

Column: 10238_2025_1690_MOESM1_ESM.txt--CACYBP
Genes (9): ACTG1 ATP5MC3 CDC45 CTSB NAMPT NCAPD2 RPL29 STMN1 USP1

Column: 10238_2025_1690_MOESM1_ESM.txt--RPL21
Genes (9): CBX5 H3-3A HSPB1 JUNB NEK2 PSMB4 RFC4 SPAG5 ZFP36L1

Column: 10238_2025_1690_MOESM1_ESM.txt--RPL5
Genes (9): ARPC2 CCT3 CENPN HSPA8 KIF18A PARP14 S100A13 SERPINE1 WDR76

Column: 10238_2025_1690_MOESM1_ESM.txt--SNRPC
Genes (9): CA9 DDX39A H2AZ1 LAMB3 MAD2L1 MCM5 MCM7 PLEC TIMELESS

Column: 10238_2025_1690_MOESM1_ESM.txt--SNRPB
Genes (9): DEK DTYMK FLNA H2BC21 LDHB LSM5 NDUFB6 PTTG1 WSB1

Column: 10238_2025_1690_MOESM1_ESM.txt--EIF2S3
Genes (9): BUB1 CACYBP HLA-A HLA-DQA1 KRT18 PLK1 PRDX2 RAN TIMELESS

Column: 10238_2025_1690_MOESM1_ESM.txt--PPT1
Genes (9): CDCA8 FAM162A H2BC12 HELLS HLA-B LSM3 PARK7 SHCBP1 SNRPD1

Column: 10238_2025_1690_MOESM1_ESM.txt--RPS15A
Genes (9): DDX39A ERRFI1 MICOS10 RPS21 S100A6 SET SLC25A5 SMC2 TPM4

Column: 10238_2025_1690_MOESM1_ESM.txt--RPS6
Genes (9): CKS1B F3 GGH HELLS HJURP HLA-E NDUFA12 RPL3 SHCBP1

Column: 10238_2025_1690_MOESM1_ESM.txt--RPL13A
Genes (9): CEP55 DUT EXOSC8 H4C3 IQGAP3 MXI1 RPL18A RPS21 TMSB4X

Column: 10238_2025_1690_MOESM1_ESM.txt--RPL11
Genes (9): DNMT1 FKBP9 HJURP HLA-A KIF20B LDHB RPS20 RPS4X UBE2C

Column: 10238_2025_1690_MOESM1_ESM.txt--RPS8
Genes (9): BRCA1 CSE1L FANCI FOSB HLA-DQB2 HMGN2 NASP STMN1 TYMS

Column: 10238_2025_1690_MOESM1_ESM.txt--RPL32
Genes (9): DEK FANCD2 HLA-B KIF11 MCM10 PTMA RPL35 VDAC1 ZFP36

Column: 10238_2025_1690_MOESM1_ESM.txt--RPS3A
Genes (9): CDCA5 CENPW CFLAR GGCT JUND NUCKS1 RPLP1 SAE1 SNRPD2

Column: 10238_2025_1690_MOESM1_ESM.txt--RPL7A
Genes (9): BUB3 CLIC1 CS GPRC5A KIF2C RPL37 SLC38A2 SPAG5 TOP2A

Column: 10238_2025_1690_MOESM1_ESM.txt--CCT5
Genes (9): BUB1B DHFR GLUL KIF22 NDUFB4 PCLAF RPL27A RUNX3 SMC2

Column: 10238_2025_1690_MOESM1_ESM.txt--ATP5F1A
Genes (9): ACAT1 BIRC3 DTYMK GGH NDC80 NPM1 RAD21 RPS18 TMBIM1

Column: 10238_2025_1690_MOESM1_ESM.txt--RPL29
Genes (9): DAPP1 FEN1 GSTP1 NME1 RHOB RPS27A RPS5 SHCBP1 SNRPE

Column: 10238_2025_1690_MOESM1_ESM.txt--RPS14
Genes (9): ACTN1 AKR1B1 AURKB EIF3M IQGAP3 OCIAD2 ORC1 PSMB3 RPL35A

Column: 10238_2025_1690_MOESM1_ESM.txt--CNBP
Genes (9): APLP2 ARHGAP11A ATAD2 AURKA IGFBP3 MXD3 OPHN1 RPL3 RPS23

Column: 10238_2025_1690_MOESM1_ESM.txt--PA2G4
Genes (9): B4GALT1 CCT3 CD99 CDC6 DHFR HMGB3 L2HGDH RSU1 ST13

Column: 10238_2025_1690_MOESM1_ESM.txt--RPL4
Genes (9): CFAP69 IL32 LYZ MCM10 NDC80 PA2G4 PDK1 RANBP1 RPS16

Column: 10238_2025_1690_MOESM1_ESM.txt--RPL15
Genes (9): CENPM CST3 HK2 LSM3 MAPK10 MVP NDC80 RPL18A RPL3

Column: 10238_2025_1690_MOESM1_ESM.txt--UBE2N
Genes (9): BCAS4 CD74 CMC2 COTL1 CYCS GINS1 IER2 SSBP1 VRK1

Column: 10238_2025_1690_MOESM1_ESM.txt--SNRPE
Genes (8): A4GALT HSPA8 PDZK1IP1 PON2 RNASEH2A SACK1D SNRPE TNC

Column: 10238_2025_1690_MOESM1_ESM.txt--RPL14
Genes (9): AK4 CACNA1A DSG2 KPNA2 LSM5 NCAPG NCOA7 RPS13 RPS16

Column: 10238_2025_1690_MOESM1_ESM.txt--MRPL42
Genes (9): CCL20 CDCP1 FCRL5 H2AZ2 H4C3 KIF14 LDHB LTBP1 UBE2S

Column: 10238_2025_1690_MOESM1_ESM.txt--RPL23A
Genes (9): CNN2 DLGAP5 DYNLT3 E2F2 FN1 HDDC2 LSM5 TMEM97 UNC80

Column: 10238_2025_1690_MOESM1_ESM.txt--Unnamed_101
Genes (9): B2M CCDC34 CUTA ITGB5 MIPOL1 NUCKS1 OPTN RPA3 TMEM106C

Column: 10238_2025_1690_MOESM1_ESM.txt--Unnamed_102
Genes (9): CKAP2 IRF1 LYZ MACROH2A1 NCAPG RAD51AP1 SMC1A TPM4 ZNF208

Column: 10238_2025_1690_MOESM1_ESM.txt--Unnamed_103
Genes (9): ACTG1 CDCA3 FOSB ITGA6 KIF23 MCM6 PARK7 PTGES3 SCIMP

Column: 10238_2025_1690_MOESM1_ESM.txt--Unnamed_104
Genes (9): ILF2 MAFF MKNK2 NMNAT3 ORC1 RAC2 SDHB TIMELESS TTK

Column: 10238_2025_1690_MOESM1_ESM.txt--Unnamed_105
Genes (9): APOL1 CCNA2 CHI3L1 LAMB3 PHF19 SRSF3 STMN1 TPX2 ZNF556

Column: 10238_2025_1690_MOESM1_ESM.txt--Unnamed_106
Genes (9): ANXA1 DSN1 EXOSC8 MCM3 OR1A1 PLP2 PSAP RPLP0 RPS25

Column: 10238_2025_1690_MOESM1_ESM.txt--Unnamed_107
Genes (9): FSIP2 GLUL HLA-E MACROH2A1 NAMPT NCAPH PEBP1 SPC25 TMPO

Column: 10238_2025_1690_MOESM1_ESM.txt--Unnamed_108
Genes (8): BUB3 CENPM CLIC1 DUSP6 ECT2 HNRNPA2B1 ITGB8 KPNA5

Column: 10238_2025_1690_MOESM1_ESM.txt--Unnamed_109
Genes (9): AKR1B1 DACT3 MCL1 MET NDUFA1 PSMB5 PSMC3 SRSF7 STIL

Column: 10238_2025_1690_MOESM1_ESM.txt--Unnamed_110
Genes (9): CACYBP CENPN HSPB1 KNSTRN PIGN PSMB2 RHOB RNASEH2A RPL6

Column: 10238_2025_1690_MOESM1_ESM.txt--Unnamed_111
Genes (9): ASF1B CANX EXOSC8 HSP90AB1 OSMR PLK1 RBM20 SGO1 SPTBN1

Column: 10238_2025_1690_MOESM1_ESM.txt--Unnamed_112
Genes (8): COX7C FN1 NCAPH OR2M3 PCNA PDCD5 PSME2 TNIP1

Column: 10238_2025_1690_MOESM1_ESM.txt--Unnamed_113
Genes (9): ATP6V1F CENPK HPCAL1 LSM3 RPS19 SHISA9 SLC25A37 SSBP1 TMEM106C

Column: 10238_2025_1690_MOESM1_ESM.txt--Unnamed_114
Genes (9): AURKB CKAP2 EIF2S3 ERRFI1 HNRNPR LSM5 NCAPD2 RHOC TMEM97

Column: 10238_2025_1690_MOESM1_ESM.txt--Unnamed_115
Genes (9): EIF5A F3 KNL1 LDHB MAP3K7CL MDH1 TUBB4B TUBG1 VPS29

Column: 10238_2025_1690_MOESM1_ESM.txt--Unnamed_116
Genes (9): CENPE CTSD POMP PRKCB RFC5 RPL27 SRSF3 UHRF1 VIM

Column: 10238_2025_1690_MOESM1_ESM.txt--Unnamed_117
Genes (9): ATP6V1G1 COXFA4L3 HMGB3 ILF2 NASP NPC2 SLC25A5 STMN1 TPI1

Column: 10238_2025_1690_MOESM1_ESM.txt--Unnamed_118
Genes (9): ALDH1B1 CCNB1 E2F2 ECT2 HMGN3 LBR PLAU TMSB10 TPM4

Column: 10238_2025_1690_MOESM1_ESM.txt--Unnamed_119
Genes (8): BRCA1 CDC42 CDKN1A FTH1 NCAPG2 RPS15 RPS6 SET

Column: 10238_2025_1690_MOESM1_ESM.txt--Unnamed_120
Genes (9): CEBPB GTSE1 HSPE1 KIF23 RPL21 SNRPF SPC25 SUMF2 UBE2T

Column: 10238_2025_1690_MOESM1_ESM.txt--Unnamed_121
Genes (9): CCNF DIAPH3 HNRNPA2B1 MAP1B MCM6 RPA2 RPS2 SAA1 XRCC5

Column: 10238_2025_1690_MOESM1_ESM.txt--Unnamed_122
Genes (9): AKR1B1 CDC45 LDHA RPL5 RPS8 SOD1 SPHK1 TUBA1B USP1

Column: 10238_2025_1690_MOESM1_ESM.txt--Unnamed_123
Genes (9): ANP32E BIRC5 CBX3 CENPM ILF2 JUN NT5E RPL39L SNRPD2

Column: 10238_2025_1690_MOESM1_ESM.txt--Unnamed_124
Genes (9): ASF1B CD63 DTL NUDC PHLDA2 RAN RPS3A SKA3 SNRPC

Column: 10238_2025_1690_MOESM1_ESM.txt--Unnamed_125
Genes (9): CALM2 CENPN DLGAP5 GLUL HNRNPA1 HNRNPM IFITM2 NHP2 RFC5

Column: 10238_2025_1690_MOESM1_ESM.txt--Unnamed_126
Genes (9): CDKN3 DNMT1 FAM111A FBXO5 HIGD2A LITAF RPS2 SNRPG TMBIM1

Column: 10238_2025_1690_MOESM1_ESM.txt--Unnamed_127
Genes (9): EIF2S1 FLNB HLA-DQA1 MDH2 PGK1 SNRPD1 SNRPG SRSF3 TPRKB

Column: 10238_2025_1690_MOESM1_ESM.txt--Unnamed_128
Genes (9): CCT6A CDC20 HLA-C HSPD1 LMO7 PDCD5 RPL32 RPL35 RRM1

Column: 10238_2025_1690_MOESM1_ESM.txt--Unnamed_129
Genes (8): CKAP2L HLA-B KIF20B NDUFB11 NEK2 RAC1 RPS19 RPS3A

Column: 10238_2025_1690_MOESM1_ESM.txt--Unnamed_130
Genes (9): BRCA2 EXOSC8 H2AZ2 LSM3 NDUFS6 NONO PSMB1 RBMX SDCBP

Column: 10238_2025_1690_MOESM1_ESM.txt--Unnamed_131
Genes (9): ATP5MC3 ATRAID MDH1 NCAPH PSMA5 RHNO1 RPL10 RPL37 SSBP1

Column: 10238_2025_1690_MOESM1_ESM.txt--Unnamed_132
Genes (9): ANP32E BANF1 CCT8 PPP3CA RPA3 RPL7 RPS3 RTF2 STIL

Column: 10238_2025_1690_MOESM1_ESM.txt--Unnamed_133
Genes (9): APOBEC3B CCT5 DDX5 EIF3M ILF2 NUCKS1 PAICS RPL26 TMBIM6

Column: 10238_2025_1690_MOESM1_ESM.txt--Unnamed_134
Genes (9): CCT5 GINS2 HLTF KIF18B MFGE8 NCAPG2 RBBP4 SRSF2 SUB1

Column: 10238_2025_1690_MOESM1_ESM.txt--Unnamed_135
Genes (9): ATP5F1A CACYBP ERCC6L HMGB2 IFITM3 NMNAT3 RPS3 SMC1A TUBG1

Column: 10238_2025_1690_MOESM1_ESM.txt--Unnamed_136
Genes (9): ANXA5 ATP1B1 BUB3 DSN1 ENO1 H2AZ1 PARK7 PTMA RFC3

Column: 10238_2025_1690_MOESM1_ESM.txt--Unnamed_137
Genes (9): ATAD2 ATP5PB CALM2 CDCA8 CENPH H2AX SNRPD1 UBE2T UQCRQ

Column: 10238_2025_1690_MOESM1_ESM.txt--Unnamed_138
Genes (8): CCNB2 GGH LYRM2 MSN MYL12B MZT1 RPS14 RPSA

Column: 10238_2025_1690_MOESM1_ESM.txt--Unnamed_139
Genes (9): COX6C CSE1L FDPS FTL GSN GSTP1 HNRNPA3 KIF20B RPL8

Column: 10238_2025_1690_MOESM1_ESM.txt--Unnamed_140
Genes (8): CARHSP1 CENPE DLGAP5 EIF3I KIF15 PRDX3 RPS21 VDAC2

Column: 10238_2025_1690_MOESM1_ESM.txt--Unnamed_141
Genes (8): CALU CCT2 CD109 DTL MRPS33 NDUFA11 PTTG1 RPL27A

Column: 10238_2025_1690_MOESM1_ESM.txt--Unnamed_142
Genes (8): ARPC1B CALM2 CENPN CSTB EEF2 EIF3D NPM1 RAD21

Column: 10238_2025_1690_MOESM1_ESM.txt--Unnamed_143
Genes (8): CDCA5 CENPX DTYMK LMNA LSM4 PSMA7 SKA3 SNRPE

Column: 10238_2025_1690_MOESM1_ESM.txt--Unnamed_144
Genes (8): BUB1 CAPN2 CNBP GPI NCAPG2 PSMC3 RPS23 TOP2A

Column: 10238_2025_1690_MOESM1_ESM.txt--Unnamed_145
Genes (7): CDC42EP3 CHEK1 COXFA4 LGALS3 LSM3 RPS19 UBE2C

Column: 10238_2025_1690_MOESM1_ESM.txt--Unnamed_146
Genes (8): ANTXR2 BANF1 CCT5 PBK PCNA RPL18A RPS21 TUBB

Column: 10238_2025_1690_MOESM1_ESM.txt--Unnamed_147
Genes (8): CENPH CKS1B POMP RPL39 RPS7 SMC3 SPINT1 SUMO2

Column: 10238_2025_1690_MOESM1_ESM.txt--Unnamed_148
Genes (7): CYCS MICOS10 RACGAP1 RPS4X TMEM106C TUBA1C YWHAE

Column: 10238_2025_1690_MOESM1_ESM.txt--Unnamed_149
Genes (7): AXL CENPW LDHB RPL4 SKA3 TOMM5 YWHAQ

Column: 10238_2025_1690_MOESM1_ESM.txt--Unnamed_150
Genes (7): CCNE2 CCT7 COX6A1 EIF3K PBK SPINT2 UHRF1

Column: 10238_2025_1690_MOESM1_ESM.txt--Unnamed_151
Genes (7): APOBEC3B BUB1 COMP CYC1 KRT19 RPS12 SMC2

Column: 10238_2025_1690_MOESM1_ESM.txt--Unnamed_152
Genes (7): ARL6IP1 CFL1 EEF1B2 KPNA2 NCAPD2 PPA1 SDCBP

Column: 10238_2025_1690_MOESM1_ESM.txt--Unnamed_153
Genes (7): MXD3 NQO1 NUSAP1 RPS15 SKA2 SRI TUBB6

Column: 10238_2025_1690_MOESM1_ESM.txt--Unnamed_154
Genes (7): CD151 H4C3 HMGN3 NDC80 RFC2 RPS17 SNRPF

Column: 10238_2025_1690_MOESM1_ESM.txt--Unnamed_155
Genes (7): ALYREF IFITM2 KIFC1 ORC6 PSMB6 SET YBX1

Column: 10238_2025_1690_MOESM1_ESM.txt--Unnamed_156
Genes (7): HNRNPC MCM2 P4HB SNRPC TNFAIP2 TPM3 UHRF1

Column: 10238_2025_1690_MOESM1_ESM.txt--Unnamed_157
Genes (7): AHNAK2 CST3 HSP90AA1 RPS23 SRP9 UBA2 VRK1

Column: 10238_2025_1690_MOESM1_ESM.txt--Unnamed_158
Genes (7): COX7C MIXL1 ORC1 PSME2 RPL14 RPS27A TUBB4B

Column: 10238_2025_1690_MOESM1_ESM.txt--Unnamed_159
Genes (7): DBF4 ECHS1 GINS1 HMGB1 HSPD1 KIF4A S100A4

Column: 10238_2025_1690_MOESM1_ESM.txt--Unnamed_160
Genes (7): CCNA2 CD55 CYB5B MDH1 MYBL2 PAICS RPL12

Column: 10238_2025_1690_MOESM1_ESM.txt--Unnamed_161
Genes (6): CMC2 DEPDC1 EIF2S3 LSM2 RPS20 RPS3A

Column: 10238_2025_1690_MOESM1_ESM.txt--Unnamed_162
Genes (7): CCT6A COX4I1 CYP46A1 FOXM1 RFC2 RPS19 VDAC1

Column: 10238_2025_1690_MOESM1_ESM.txt--Unnamed_163
Genes (7): EIF3M KLLN RPL18 RPL18A TOP2A TRIP13 TTK

Column: 10238_2025_1690_MOESM1_ESM.txt--Unnamed_164
Genes (7): CASP2 LMNB1 PCNA RPL41 RPS3 XRCC5 YBX1

Column: 10238_2025_1690_MOESM1_ESM.txt--Unnamed_165
Genes (7): CHCHD2 HNRNPDL HSPE1 NASP NEDD4 RPL36A RPL6

Column: 10238_2025_1690_MOESM1_ESM.txt--Unnamed_166
Genes (7): ATP5MF BUB3 CACYBP EZH2 KIF4A RPL31 YWHAQ

Column: 10238_2025_1690_MOESM1_ESM.txt--Unnamed_167
Genes (7): CENPL ORC6 PAFAH1B3 PSMA2 PSMB3 TAGLN2 TIMM17A

Column: 10238_2025_1690_MOESM1_ESM.txt--Unnamed_168
Genes (6): CLSPN MND1 OPHN1 RPL8 SMC3 TXN

Column: 10238_2025_1690_MOESM1_ESM.txt--Unnamed_169
Genes (6): CBX3 CCT3 CDKN3 NCAPG RPS5 RPS6

Column: 10238_2025_1690_MOESM1_ESM.txt--Unnamed_170
Genes (6): GSTP1 HNRNPA2B1 MTCH2 SEC11A VRK1 YWHAZ

Column: 10238_2025_1690_MOESM1_ESM.txt--Unnamed_171
Genes (6): CENPK EIF3I PPIB RPS11 RPS13 RPS19

Column: 10238_2025_1690_MOESM1_ESM.txt--Unnamed_172
Genes (6): CASP2 GAPDH HAT1 PEBP1 RPL11 RPL13

Column: 10238_2025_1690_MOESM1_ESM.txt--Unnamed_173
Genes (6): HNRNPC KNSTRN MRPL24 SMC3 SRSF3 UBE2V2

Column: 10238_2025_1690_MOESM1_ESM.txt--Unnamed_174
Genes (6): CDK1 LSM4 RPS16 SRP9 TFAM TTK

Column: 10238_2025_1690_MOESM1_ESM.txt--Unnamed_175
Genes (6): BRIX1 GPI HSPD1 PA2G4 PSMC3IP RPL19

Column: 10238_2025_1690_MOESM1_ESM.txt--Unnamed_176
Genes (6): ANP32B ARL6IP1 EEF1B2 HIGD2A NSD2 RPS19

Column: 10238_2025_1690_MOESM1_ESM.txt--Unnamed_177
Genes (6): CEP55 LUC7L3 NUCLEOLIN PHIP RPS13 RRM2

Column: 10238_2025_1690_MOESM1_ESM.txt--Unnamed_178
Genes (6): MAPK10 MRPL13 PLK4 SRSF7 TMEM209 VPS29

Column: 10238_2025_1690_MOESM1_ESM.txt--Unnamed_179
Genes (6): FARSB GSTO1 HSPD1 KIF14 MICOS10 RPS13

Column: 10238_2025_1690_MOESM1_ESM.txt--Unnamed_180
Genes (6): C12orf57 CCT5 CENPF CENPU EIF1 SET

Column: 10238_2025_1690_MOESM1_ESM.txt--Unnamed_181
Genes (6): BUB1B KIF14 NDUFA13 PHF19 RPL24 TIMM8B

Column: 10238_2025_1690_MOESM1_ESM.txt--Unnamed_182
Genes (6): EEF1B2 HELLS NDUFC2 RPL21 RPL39L SUMO2

Column: 10238_2025_1690_MOESM1_ESM.txt--Unnamed_183
Genes (6): ATP5MC3 CENPK MND1 PRC1 RAD21 RPS15

Column: 10238_2025_1690_MOESM1_ESM.txt--Unnamed_184
Genes (6): CKS2 DBI HSPE1 KIF18A LRR1 RPL39

Column: 10238_2025_1690_MOESM1_ESM.txt--Unnamed_185
Genes (6): CACYBP HJURP NDUFS2 NME2 RPS10 TUBA1C

Column: 10238_2025_1690_MOESM1_ESM.txt--Unnamed_186
Genes (5): GLO1 LAMTOR2 PA2G4 PSMB4 RBM8A

Column: 10238_2025_1690_MOESM1_ESM.txt--Unnamed_187
Genes (6): C4BPB EXO1 HMGB2 RPL23 RRP12 SNRPD2

Column: 10238_2025_1690_MOESM1_ESM.txt--Unnamed_188
Genes (6): BANF1 HNRNPR PRMT1 RPS10 SIDT1 UQCRQ

Column: 10238_2025_1690_MOESM1_ESM.txt--Unnamed_189
Genes (6): CEACAM1 E2F8 NDUFB6 RPL27 SIVA1 SOX4

Column: 10238_2025_1690_MOESM1_ESM.txt--Unnamed_190
Genes (5): ATP5F1C HNRNPAB NASP PIMREG PPP1R13B

Column: 10238_2025_1690_MOESM1_ESM.txt--Unnamed_191
Genes (6): CDK4 COX6B1 DNMT1 KIFC1 PRDX3 UPB1

Column: 10238_2025_1690_MOESM1_ESM.txt--Unnamed_192
Genes (6): CYTH4 HNRNPA1 NDUFB8 NME1 RPS15A TIMM17A

Column: 10238_2025_1690_MOESM1_ESM.txt--Unnamed_193
Genes (6): ACTL6A COPS6 GGCT GGH PLLP RPS6

Column: 10238_2025_1690_MOESM1_ESM.txt--Unnamed_194
Genes (6): DBF4 HINT1 KIF20B RPS24 RPS6 WDR59

Column: 10238_2025_1690_MOESM1_ESM.txt--Unnamed_195
Genes (6): MEFV MIEN1 RSL1D1 SNRPF TACC3 TCF19

Column: 10238_2025_1690_MOESM1_ESM.txt--Unnamed_196
Genes (6): CKS1B DEPDC1 EBI3 NUSAP1 RPL13A TMX1

Column: 10238_2025_1690_MOESM1_ESM.txt--Unnamed_197
Genes (6): GALNTL5 KIF11 NOP58 RPL11 SAE1 UQCRH

Column: 10238_2025_1690_MOESM1_ESM.txt--Unnamed_198
Genes (6): RPL4 RPS11 RPS24 SCNN1A SRP9 TRIP13

Column: 10238_2025_1690_MOESM1_ESM.txt--Unnamed_199
Genes (6): BANF1 BARD1 NANOG RPL11 RPS27A SMC1A

Column: 10238_2025_1690_MOESM1_ESM.txt--Unnamed_200
Genes (6): COX8A FRK HMMR PLK4 SAE1 UNC80

Column: 10238_2025_1690_MOESM1_ESM.txt--Unnamed_201
Genes (6): DNAH6 RGR RPLP2 RPS11 RPS27A SUPT16H

Column: 10238_2025_1690_MOESM1_ESM.txt--Unnamed_202
Genes (6): CCT5 EIF3K FANCD2 GINS1 NR5A2 RPS8

Column: 10238_2025_1690_MOESM1_ESM.txt--Unnamed_203
Genes (6): DBI FGF23 NUDT1 PPA1 RPL32 SRP9

Column: 10238_2025_1690_MOESM1_ESM.txt--Unnamed_204
Genes (6): ATP5MC1 CCDC34 CDCA5 CDCA7 GDA NQO1

Column: 10238_2025_1690_MOESM1_ESM.txt--Unnamed_205
Genes (6): CSF3R PTGES3 RPS3A SNRPE SSRP1 ZNF208

Column: 10238_2025_1690_MOESM1_ESM.txt--Unnamed_206
Genes (6): CMSS1 KIF20A NAXE NHP2 SPC25 SYMPK

Column: 10238_2025_1690_MOESM1_ESM.txt--Unnamed_207
Genes (6): ATP5MC3 CCT3 MACROH2A1 MMS22L NXNL2 PTMA

Column: 10238_2025_1690_MOESM1_ESM.txt--Unnamed_208
Genes (6): DCK NUCLEOLIN RBMX RPL13 SLC52A1 SRSF10

Column: 10238_2025_1690_MOESM1_ESM.txt--Unnamed_209
Genes (6): BUB1B RPL7 SRSF7 SUMO2 UQCRFS1 XAF1

Column: 10238_2025_1690_MOESM1_ESM.txt--Unnamed_210
Genes (6): MASTL MKI67 PDE6A RPL14 SLC25A6 SPC24

Column: 10238_2025_1690_MOESM1_ESM.txt--Unnamed_211
Genes (6): CENPU ELP5 RERG RPL26 RPL37A SNRPC

Column: 10238_2025_1690_MOESM1_ESM.txt--Unnamed_212
Genes (6): BUB3 CCNF RPL12 RPS21 SNRPD2 TPH2

Column: 10238_2025_1690_MOESM1_ESM.txt--Unnamed_213
Genes (6): ATP5MC3 E2F8 GCNT3 MRPL42 RBBP4 RPL4

Column: 10238_2025_1690_MOESM1_ESM.txt--Unnamed_214
Genes (6): FBXO15 MIS18BP1 RPL39L RPL8 RPLP2 RPS18

Column: 10238_2025_1690_MOESM1_ESM.txt--Unnamed_215
Genes (6): PSIP1 PTTG1 RPS27 SGO1 SIGLEC10 TMA7

Column: 10238_2025_1690_MOESM1_ESM.txt--Unnamed_216
Genes (6): CELA2A EIF3K HNRNPA1 NDUFB6 PSMB3 RPL27A

Column: 10238_2025_1690_MOESM1_ESM.txt--Unnamed_217
Genes (5): ACTL6A FAM111A RPS17 RPSA SYTL1

Column: 10238_2025_1690_MOESM1_ESM.txt--Unnamed_218
Genes (5): HNRNPF NAA38 NR1I3 PCLAF TCF19

Column: 10238_2025_1690_MOESM1_ESM.txt--Unnamed_219
Genes (5): NPFFR1 NRM PLK1 RPL37A RPS7

Column: 10238_2025_1690_MOESM1_ESM.txt--Unnamed_220
Genes (5): BARD1 CYP17A1 MICOS10 RPL10A RPSA

Column: 10238_2025_1690_MOESM1_ESM.txt--Unnamed_221
Genes (5): BRCA2 CCDC122 CKAP2L EXO1 LSM2

Column: 10238_2025_1690_MOESM1_ESM.txt--Unnamed_222
Genes (5): DIAPH3 FBXO43 HNRNPA3 RACK1 RPL4

Column: 10238_2025_1690_MOESM1_ESM.txt--Unnamed_223
Genes (5): ANAPC11 HYDIN KLLN PA2G4 RPL15

Column: 10238_2025_1690_MOESM1_ESM.txt--Unnamed_224
Genes (5): ARL6IP1 KCNJ6 OR2M3 TOMM5 TPRKB

Column: 10238_2025_1690_MOESM1_ESM.txt--Unnamed_225
Genes (5): ADAMTS4 LSM3 MMS22L RPS17 SHISA9

Column: 10238_2025_1690_MOESM1_ESM.txt--Unnamed_226
Genes (5): ALYREF ATP5MF ESCO2 GJD2 TEX30

Column: 10238_2025_1690_MOESM1_ESM.txt--Unnamed_227
Genes (5): CKAP5 DBI EEF1G IQGAP3 IZUMO2

Column: 10238_2025_1690_MOESM1_ESM.txt--Unnamed_228
Genes (5): ATAD5 FAAP20 PTMA RPL17 SPC24
